Paper: PMC7554805
Source: Rummagene, which extracts columns of genes from supplementary tables. Genes are given as human symbols even where the study used another organism, and not in the table's order.

Column: ijms-21-06712.nxml--Name
Caption: three additional types in mice, whereas others species may have more of these receptors (**Table 1**)  Characteristics of individual TLRs (toll-like receptors)TLR1TLR2TLR3TLR4TLR5TLR6TLR7TLR8TLR9TLR10TLR11TLR12TLR13
Genes (10): TLR8, TLR2, TLR6, TLR3, TLR7, TLR4, TLR1, TLR9, TLR5, TLR10
